Paper: PMC11198590
Gene lists read by software from the paper's tables and supplementary files (Rummagene). Names were converted to human gene symbols, whatever the organism studied; row order is not kept.

Column: mmc1.docx-1-Gene
Genes (25): TGFB2 TGFB3 COL5A1 PRKG1 ELN NOTCH1 FBN1 SMAD3 MFAP5 FBLN5 MYH11 COL1A1 PLOD1 EFEMP2 CBS LOX COL5A2 COL3A1 SMAD4 FLNA ACTA2 MYLK MAT2A TGFBR1 FOXE3
